Paper: PMC12050408
Source: Rummagene, which extracts columns of genes from supplementary tables. Genes are given as human symbols even where the study used another organism, and not in the table's order.

Column: BRB3-15-e70496-s002.docx-0-GENES
Genes (44): AARS1 AIFM1 BAG3 BSCL2 COX6A1 CTDP1 DHTKD1 DNM2 EGR2 FGD4 FIG4 GAN GDAP1 GJB1 GNB4 HINT1 HK1 HSPB1 HSPB8 INF2 KARS1 LITAF LMNA LRSAM1 MED25 MFN2 MPZ MTMR2 NDRG1 NEFL PDK3 PMP22 PRPS1 PRX RAB7A SBF1 SBF2 SH3TC2 SLC12A6 TFG TRIM2 TRPV4 VCP YARS1
